Paper: PMC12697342 (part 6 of 9)
Source: Rummagene, which extracts columns of genes from supplementary tables. Genes are given as human symbols even where the study used another organism, and not in the table's order.

Column: jem_20250471_tables3.xlsx-ileal_M-ILF_6_MRC-Gene
Genes (1046): A2M, AAK1, ABCA1, ABCC3, ABCC4, ABHD2, ABI3BP, ACAP3, ACKR1, ACOT13, ACOT9, ACP1, ACP5, ACTG2, ACTN1, ADAMDEC1, ADAMTS1, ADAMTS14, ADAMTS7, ADAMTS8, ADAMTS9, ADARB1, ADD3, ADGRL3, ADH1B, ADIRF, ADM, ADRA2A, ADRB1, AFF3, AGAP1, AGL, AGRN, AGT, AHNAK2, AKAP11, AKAP12, AKR1A1, AKR1B1, ALCAM, ALDH1A1, ALDH2, ALDH9A1, ALG5, ALKAL2, ALPK1, ANGPTL1, ANGPTL6, ANKRD29, ANP32A, ANPEP, ANXA1, ANXA4, ANXA5, AOC3, AOPEP, APLP1, APLP2, APOD, APOE, AR, ARHGAP15, ARHGAP26, ARHGAP28, ARHGAP29, ARHGEF9, ARID5B, ARL4C, ARPC1B, ARPC2, ARRDC2, ARSA, ASCC3, ASPN, ATM, ATOX1, ATP1B1, ATP1B3, ATP5F1B, ATP5F1E, ATP6AP1, ATP6AP2, ATP6V0D1, ATP8A1, ATP8A2, ATP8B2, ATRN, AXL, B3GALT6, B3GNT2, BAMBI, BAX, BBLN, BCAP29, BCL6, BDKRB2, BICC1, BIRC3, BMP1, BMP2, BMP2K, BMP4, BMP5, BMP7, BNC2, BRI3, BSG, BTBD3, BTG2, BZW2, C11orf58, C16orf89, C1QL1, C1QTNF3, C1R, C1orf54, C7, C9orf78, CADM3, CALD1, CALHM6, CALR, CALU, CAMK1D, CAPG, CAPN2, CAPZB, CARD16, CARHSP1, CASP8, CAV1, CAV2, CAVIN1, CAVIN3, CCDC106, CCDC57, CCDC68, CCL19, CCL21, CCN2, CCND1, CCNL1, CD151, CD248, CD276, CD302, CD4, CD59, CD63, CD68, CD81, CD9, CDC37L1, CDC42EP2, CDC42EP3, CDC42EP4, CDC50A, CDH11, CDH13, CDK14, CDK6, CDKN2D, CDS2, CELF2, CENPW, CEP15, CEP164, CERCAM, CES1, CFD, CFHR1, CFI, CFL1, CHIC2, CHMP2A, CHP1, CHRDL1, CHRDL2, CHTOP, CIB2, CIBAR1, CILK1, CIRBP, CLEC11A, CLEC16A, CLEC2B, CLGN, CLMP, CLSTN2, CLU, CMBL, CMC2, CMIP, CNN3, CNP, CNTN1, COL11A1, COL14A1, COL18A1, COL1A1, COL1A2, COL23A1, COL3A1, COL4A1, COL4A2, COL4A4, COL4A5, COL5A1, COL6A1, COL6A2, COL6A3, COL7A1, COL8A2, COMMD6, COQ8A, COX7A1, CP, CPE, CPED1, CPM, CR1L, CRACD, CRB2, CREB3L1, CRELD2, CRIP1, CRISPLD2, CRMP1, CRYBG3, CSRNP3, CSRP2, CST1, CST3, CTDSP2, CTNNA1, CTNND2, CTSA, CTSB, CTSH, CTSK, CTSZ, CUEDC1, CXCL1, CXCL11, CXCL12, CXCL13, CXCL14, CXCL6, CXCR4, CYGB, CYP1B1, DAAM1, DAB2, DAP, DBI, DCHS1, DCN, DCUN1D5, DDHD1, DDR2, DEF8, DEPP1, DGKH, DHRS12, DHRS4, DHRSX, DIO2, DIO3, DIXDC1, DKK3, DLD, DLG1, DLL1, DMKN, DNPH1, DOCK5, DOCK7, DPT, DRC9, DUSP5, DYNC1I2, DYNLL1, ECE1, ECI2, ECM1, EDAR, EDEM2, EDIL3, EDNRB, EEF1A1, EEIG1, EFEMP2, EGFL6, EGLN3, EIF2D, EIF3E, EIF4B, ELOB, ELP6, EMB, EMC7, EMID1, EMILIN1, EMILIN2, EMP2, EMP3, ENC1, ENHO, EPB41L3, EPCIP, EPHA3, EPHB6, EPM2AIP1, EPSTI1, ERBB2, ERP29, ERP44, ETS2, EVA1B, EVI5, EXOSC5, EZR, F2R, F2RL2, F3, FAAP100, FABP4, FABP5, FAIM2, FAM107A, FAM13A, FAM162A, FAM174C, FAM20A, FAM20C, FAM50B, FARP1, FAT1, FAU, FBLIM1, FBLN1, FBXO2, FBXO32, FBXO6, FDCSP, FERMT2, FGF13, FGF2, FGF7, FGFR1, FGFR4, FHL1, FHL2, FILIP1L, FIP1L1, FKBP14, FKBP1A, FKBP2, FKBP5, FKRP, FLRT2, FNDC1, FNDC3B, FOXF1, FOXF2, FOXL1, FOXN3, FOXO1, FRMD6, FRY, FRZB, FSAF1, FTL, FTO, FXYD1, FYRD1, FZD5, FZD7, GAA, GADD45G, GAPDH, GAS1, GATA3, GATM, GBP4, GCLC, GDE1, GDNF, GEM, GFRA1, GGT5, GJA1, GKAP1, GLI3, GLIPR2, GLUL, GMFG, GNAI1, GNAS, GNB5, GNG10, GNG11, GNG2, GON4L, GOPC, GPC1, GPNMB, GPR180, GPSM3, GPX4, GRAMD2B, GRB2, GREM1, GRIA4, GRK5, GRN, GRSF1, GSN, GSTM5, GSTO1, GUCY1A1, GUCY1B1, GUK1, GULP1, H3-3A, HACD4, HAGH, HEBP2, HEXA, HHIP, HIF3A, HINT1, HLA-A, HLA-C, HLA-DMA, HLA-E, HMCN1, HMCN2, HMGB1, HMGCLL1, HMGN3, HOMER3, HOXA3, HPGD, HR, HRCT1, HS3ST3A1, HSD17B4, HSD17B8, HSP90AB1, HSP90B1, HSPB1, HSPB2, HSPB6, HSPD1, HTR2A, HTRA1, HTRA3, HYAL2, ID2, IFI16, IFI27L2, IFI35, IFNGR1, IGDCC4, IGFBP3, IGFBP4, IGFBP5, IGFBP6, IGFBP7, IGSF10, IL15, IL18R1, IL1R1, IL32, IL33, IL34, IL3RA, IL4I1, IL4R, IL7R, INHBA, IQGAP2, IRF1, ISCU, ISG15, ISOC1, ISOC2, ITGA11, ITGA4, ITGA5, ITGB1, ITGB5, ITIH5, ITM2A, ITM2B, ITM2C, ITPRID2, ITPRIPL2, JADE1, JAK1, JAZF1, JMJD8, JUN, JUNB, KAT5, KCNS3, KCTD12, KCTD9, KDELR3, KEL, KHDRBS3, KIAA1217, KIF16B, KITLG, KLF10, KLF2, KLF6, KLHL20, KLHL24, KRAS, KREMEN1, KRT17, KRT18, KRT8, KTN1, LACTB, LAMA2, LAMA3, LAMA4, LAMA5, LAMB1, LAMC1, LEPROT, LGALS1, LGALS3, LGALS3BP, LHFPL6, LIMCH1, LIMS1, LIN7A, LMNA, LMO4, LNPK, LOX, LOXL2, LOXL4, LPAR1, LPGAT1, LRIG1, LTBP1, LTBP2, LTBP4, LUM, LXN, LY96, MAFB, MAGED2, MALT1, MANF, MAPK10, MAPRE3, MARCKS, MASP1, MBOAT1, MBOAT2, MCL1, MCM7, MCTP2, MDK, MDM2, MED21, MEIS1, MEIS2, MESD, METTL21A, MFAP2, MFAP4, MFGE8, MGAT5, MGLL, MICAL2, MID1, MIER1, MITF, MLLT3, MMP11, MMP2, MMP23B, MOB1B, MOGS, MOXD1, MPG, MPST, MRC2, MRGBP, MRGPRF, MSL1, MSN, MTHFD2, MUC12, MUSK, MVD, MVP, MXD4, MXRA5, MXRA8, MYADM, MYCBP2, MYDGF, MYH9, MYL12A, MYL12B, NAA10, NAA20, NAALADL2, NACA, NAPB, NBL1, NCAM1, NCK1, NCKAP5, NCLN, NCOA7, NDRG2, NDUFS7, NEIL1, NES, NET1, NFE2L2, NFE2L3, NFIA, NFIB, NFIL3, NID1, NINJ1, NINL, NKX2-3, NLRP1, NOAZFP, NOP10, NOP53, NPB, NPC2, NPEPPS, NPM1, NQO1, NR2F2, NR2F6, NR4A1, NRG1, NRIP2, NRXN2, NSG1, NTAN1, NUCB1, NUCB2, NUDT4, NUMBL, NXN, OAF, OBSCN, OLFML2A, OSBPL1A, OSBPL8, OST4, OSTC, P3H1, P3H3, P4HB, PALLD, PALM, PAPPA, PAPSS1, PAQR5, PAQR7, PAXBP1, PBXIP1, PCBD1, PCDH11X, PCDH18, PCDHGC3, PDE4DIP, PDGFC, PDGFD, PDGFRA, PDIA3, PDIA5, PDIA6, PDLIM1, PDLIM4, PDLIM5, PDPN, PEF1, PERP, PFN1, PGAP6, PGK1, PGM1, PGM2L1, PGP, PHACTR2, PHF19, PHLDA2, PHLDB1, PHLDB2, PID1, PIEZO2, PIK3IP1, PITPNC1, PITX1, PKDCC, PKIG, PKM, PKP2, PLAAT4, PLAT, PLAU, PLBD1, PLCD3, PLEC, PLEKHA4, PLEKHA5, PLEKHH2, PLK2, PLSCR1, PLXDC1, PMEPA1, PODN, POLA2, POSTN, PPFIBP1, PPIB, PPIC, PPP1R14A, PPP1R14B, PPP5C, PRDM1, PRELP, PREX2, PRKAR2B, PRKG1, PROCR, PRXL2A, PSD3, PSEN2, PSMA1, PSMA5, PSMA7, PSMB1, PSMB5, PSMB7, PSMC6, PTCH1, PTCH2, PTGDR2, PTGDS, PTGER1, PTGER2, PTGER3, PTGFR, PTMA, PTMS, PTN, PTP4A3, PTPRD, PTPRE, PTPRK, PTRHD1, PTS, PUSL1, PWWP2A, PXDN, PYCARD, QNG1, QPRT, R3HDM2, RAB30, RAB8B, RAC1, RAD9A, RAI2, RAMP1, RAMP3, RANBP2, RANBP6, RARRES1, RARRES2, RASL11A, RASL12, RASSF8, RBM3, RBP1, RCAN2, RCAN3, RCN2, RCSD1, RECK, REM1, RERG, RESF1, RFLNB, RGL1, RGMA, RGS10, RGS16, RGS3, RGS7BP, RHOA, RNASE4, RND3, RNF146, RNF150, RNF207, RNFT1, RNPEPL1, RRBP1, RRM2B, RSBN1L, RSPO2, RSPO3, RUNX1, RUNX2, S100A10, S100A11, S100A3, S100A4, S100A6, SAA1, SAA2, SALL1, SAMHD1, SASS6, SAV1, SBDS, SCARA5, SCD5, SCG5, SDC2, SDF4, SDK1, SELENOP, SEMA3E, SEMA4D, SEPTIN11, SEPTIN9, SERF2, SERINC2, SERINC5, SERPINB1, SERPINB9, SERPINE2, SERTAD4, SF3A1, SGCA, SGCB, SH3BGRL, SH3BP5, SH3RF3, SH3YL1, SHISA3, SHROOM1, SIAE, SIK2, SLA, SLC12A8, SLC1A1, SLC23A2, SLC25A12, SLC25A48, SLC26A2, SLC27A6, SLC37A1, SLC39A13, SLC41A3, SLC7A7, SLCO3A1, SLIT3, SLITRK6, SMARCB1, SMARCD2, SMC6, SMIM3, SMIM30, SMOC2, SMPDL3A, SMTN, SNX10, SNX2, SOCS5, SOD2, SOD3, SORCS2, SOX4, SOX6, SP5, SPARC, SPARCL1, SPATA6, SPIB, SPIC, SPNS2, SPON1, SPON2, SPTLC3, SRGAP1, SRGAP2B, SRGN, SSBP4, SSR4, STAP2, STEAP2, STK38L, STMN1, STX12, STX2, STXBP6, SULF1, SULT1C4, SUMO3, SVIL, SYNPO2, TAC3, TACC1, TAGLN, TAPBP, TBC1D2B, TBX2, TBX3, TCERG1, TCF21, TCF7L2, TCN2, TDO2, TDRP, TECPR1, TENT5A, TEX11, TFPI2, TGFB1, TGFBI, TGFBR3, TGM2, THBD, THBS1, THSD4, THY1, TIMM8B, TIMP1, TIMP3, TIPE1, TIPE3, TM4SF1, TMEM100, TMEM106C, TMEM119, TMEM132A, TMEM150C, TMEM158, TMEM200A, TMEM204, TMEM266, TMEM38A, TMEM59, TMEM68, TMEM98, TMSB10, TMSB4X, TMTC1, TMX3, TNC, TNFRSF14, TNFRSF4, TNFSF11, TNFSF13B, TNFSF15, TNIP2, TNS3, TNXB, TOB1, TP53I11, TP53I3, TPBG, TPM2, TRAM2, TRHDE, TRIM5, TRMT11, TRPA1, TSC22D1, TSLP, TSPAN11, TSPAN15, TSPAN33, TSPAN4, TSR3, TST, TSTD1, TTYH3, TUBA1A, TUBB2B, TUSC3, TXNIP, TYMP, TYRO3, UBB, UBE2B, UBE2E1, UBE2Q2, UBE3B, UBL3, UBL4A, UBN2, UNC5C, UPP1, USF3, UXS1, VAMP5, VANGL1, VCAN, VEGFC, VGLL4, VWA5A, VWC2, WARS1, WASF2, WDFY3, WFDC1, WLS, WNT2B, WNT5B, WTAP, WWP1, ZBED1, ZBTB16, ZBTB17, ZBTB20, ZCCHC17, ZEB2, ZFHX3, ZFP36L2, ZFPM2, ZNF33A, ZNG1E, ZNRD2, ZUP1

Column: jem_20250471_tables3.xlsx-ileal_PP_2_TBRC-Gene
Genes (1693): A4GALT, AAK1, AARS1, ABCC3, ABHD17A, ABHD5, ABHD8, ABI3BP, ACAP2, ACAT1, ACBD3, ACBD6, ACOT7, ACOT9, ACTG1, ACTL6A, ACTN1, ACTN4, ACTR10, ACTR1A, ACTR2, ADAM9, ADAMTS1, ADAMTSL1, ADAR, ADGRA2, ADGRL3, ADH1B, ADH5, ADI1, ADK, ADM, ADRM1, ADSS2, AEBP1, AFF3, AGL, AGPAT1, AGPS, AHCYL1, AHR, AHSA1, AIP, AKAP11, AKAP12, AKR1C2, AKT1, AKT3, ALDH1A3, ALDH2, ALDH7A1, ALDH9A1, ALKBH2, ALKBH7, ALPK2, ANAPC16, ANAPC5, ANGPT1, ANGPTL1, ANGPTL2, ANGPTL4, ANKRD10, ANKRD28, ANKRD29, ANKRD35, ANP32B, ANTKMT, ANTXR1, ANXA1, ANXA11, ANXA2, ANXA4, ANXA7, AOPEP, AP2B1, AP2M1, AP2S1, AP3B1, APCDD1, APEX1, APOBEC3G, APOC1, APOE, APPL1, APRT, ARB2A, ARHGAP15, ARHGAP29, ARHGEF10, ARHGEF12, ARID5B, ARIH2, ARL1, ARL2, ARL3, ARL4A, ARL4C, ARL6IP5, ARLN, ARPC1A, ARPC1B, ARPC2, ARPC3, ARRB1, ARRDC3, ARRDC4, ASAH1, ASAP1, ATF3, ATF6B, ATG16L2, ATG4B, ATOX1, ATP11B, ATP5F1A, ATP5F1E, ATP5IF1, ATP5MC1, ATP5MC3, ATP5MF, ATP5MG, ATP5MJ, ATP5PD, ATP5PO, ATP6V0E2, ATP6V1A, ATP6V1E1, ATRX, ATXN10, ATXN2, AURKAIP1, BABAM1, BABAM2, BAD, BAMBI, BANF1, BASP1, BAX, BCAP31, BCL6, BDH2, BGN, BIRC3, BLMH, BLOC1S4, BLOC1S6, BLTP2, BLVRA, BLVRB, BMP2K, BNC2, BOK, BPNT2, BRD10, BRD2, BRD9, BRI3, BSG, BST2, BTG1, BTG2, BZW2, C11orf96, C14orf119, C14orf132, C16orf89, C19orf53, C1GALT1C1, C1QL1, C1QTNF1, C1QTNF3, C1R, C1S, C1orf122, C2CD2, C3, C5orf24, C7, C9orf78, CACNA1C, CACNA2D1, CACYBP, CADM1, CALD1, CALHM6, CALU, CANX, CAP2, CAPZA1, CAPZB, CARD16, CARHSP1, CASP1, CASP4, CAT, CAVIN2, CBR1, CBR4, CBX3, CBX5, CBX6, CBY1, CCDC107, CCDC122, CCDC124, CCDC186, CCDC28B, CCDC50, CCDC68, CCDC80, CCDC85B, CCDC90B, CCDC93, CCL11, CCL19, CCL2, CCL21, CCN1, CCN2, CCND2, CCND3, CCNG2, CCNI, CCNL1, CCNQ, CCPG1, CCSER2, CCT3, CCT5, CCT6A, CCT8, CD14, CD151, CD200, CD24, CD2BP2, CD302, CD320, CD40, CD44, CD47, CD59, CD63, CD74, CD81, CD82, CD9, CD99, CDC26, CDC37, CDC40, CDC42EP1, CDC42EP3, CDC50A, CDC73, CDH11, CDK10, CDK2AP1, CDK4, CDK6, CDKN1A, CDKN2C, CDV3, CEBPB, CEBPD, CENPW, CEP290, CES1, CETN2, CFAP410, CFAP97, CFH, CFI, CFL1, CFLAR, CHCHD1, CHCHD3, CHD6, CHL1, CHMP2A, CHMP3, CHN1, CHP1, CHPT1, CHRNA3, CHURC1, CIAO2A, CIAO2B, CIAPIN1, CINP, CISD1, CISD3, CKS1B, CLEC2B, CLGN, CLIC1, CLIP4, CLN3, CLN5, CLNS1A, CLPP, CLPTM1, CLPTM1L, CLTA, CMC2, CMIP, CMTM6, CNDP2, CNPY2, CNTN4, COIL, COL12A1, COL14A1, COL18A1, COL4A4, COMMD10, COMMD3, COMMD4, COMMD5, COMMD7, COMMD9, COPE, COPRS, COQ5, COQ6, COQ8A, CORO1B, CORO1C, COTL1, COX16, COX5A, COX5B, COX7A1, COX7A2, COX7A2L, COX7B, COX8A, CP, CPE, CPQ, CR1L, CRB2, CREB3, CREG1, CRELD1, CRELD2, CRIP1, CRIP2, CRISPLD2, CROCC, CSDE1, CSF2RB, CSGALNACT2, CSNK1A1, CSNK2B, CSRNP1, CSRP2, CST3, CSTB, CTBP2, CTDSPL, CTHRC1, CTNNBL1, CTNND1, CTSB, CTSC, CTSD, CTSH, CTSK, CTSS, CTSZ, CTTN, CTTNBP2NL, CUEDC2, CUTA, CUX1, CXCL12, CXCL13, CXCL14, CXCL2, CXCL3, CXCL6, CYBA, CYC1, CYGB, CYP20A1, CYP27A1, DALRD3, DBI, DBNL, DCAF11, DCAF13, DCAF5, DCAF8, DCTPP1, DDA1, DDB2, DDIT3, DDIT4, DDR2, DDRGK1, DDT, DDX24, DDX5, DDX50, DDX54, DEK, DEMA1, DEPP1, DESI2, DHPS, DHRS3, DHRS4, DHRS4L2, DHRS7, DHX36, DKC1, DKK3, DMAC1, DMAC2L, DMKN, DMRTA1, DNAJA1, DNAJB1, DNAJB14, DNAJC10, DNAJC21, DNAJC3, DNASE2, DNPH1, DNTTIP2, DOCK1, DOLK, DPP7, DPT, DPYSL2, DRAM1, DRAM2, DRG2, DSP, DSTN, DTD1, DUSP1, DUSP22, DYNC1LI2, DYNC2I2, DYNLL2, DYNLRB1, DYNLT1, DYRK4, DZIP1, ECH1, ECHS1, EDF1, EEA1, EEF1A1, EEF1D, EFEMP1, EFHD2, EFNA5, EFNB1, EGLN1, EGLN2, EGR1, EHBP1L1, EIF1, EIF2A, EIF2AK2, EIF2B2, EIF3D, EIF3J, EIF3M, EIF4A2, EIF4B, EIF4EBP1, EIF4G2, EIF5A, EIF5B, ELK3, ELMOD2, ELN, ELOA, ELOB, ELOVL1, EMB, EMC6, EMC7, EMID1, ENG, ENO1, EPB41L2, EPCIP, EPHB2, EPSTI1, ERAP2, ERBIN, ERCC1, ERCC4, ERG28, ERGIC2, ERH, ERP29, ETFB, ETHE1, ETV6, ETV7, EVL, EXOC3, EXOG, EXOSC4, EXOSC7, EZH1, F2R, F8A1, FABP5, FADS1, FADS2, FAHD1, FAHD2A, FAIM2, FAM114A1, FAM13C, FAM162A, FAM174C, FAM204A, FAM216B, FAM229B, FAM32A, FAM76A, FAM89B, FAT1, FBLN1, FBN1, FBXO22, FBXO32, FBXO9, FBXW11, FBXW5, FDCSP, FDPS, FER, FEZ2, FGD6, FGF7, FGFR4, FHL1, FHL2, FHL3, FHOD3, FIBIN, FIBP, FILIP1, FILIP1L, FKBP10, FKBP1A, FKBP2, FLNA, FLOT1, FLRT2, FMNL2, FNDC1, FOS, FOSB, FOXF2, FRG1, FRYL, FSTL1, FTSJ3, FUOM, FUS, FUT4, FXYD1, FYCO1, G2E3, GAB1, GADD45B, GADD45G, GADD45GIP1, GALNT2, GAPDH, GATM, GCDH, GCFC2, GCSH, GDI2, GEM, GEMIN6, GET1, GET3, GFRA1, GFUS, GGCT, GGH, GGT5, GINM1, GLIPR1, GLOD4, GLRX2, GLT8D1, GLTP, GLUL, GNA12, GNAL, GNAQ, GNAS, GNB1, GNG2, GNG5, GNPDA1, GNPTAB, GOLGA5, GOLGB1, GP1BA, GPAA1, GPATCH2L, GPATCH4, GPR137, GPR176, GPX1, GPX3, GPX4, GPX8, GREM1, GRIA4, GRINA, GSN, GSPT1, GSTK1, GSTO1, GSTP1, GTF2E2, GTF3A, GUK1, GYG1, GYPC, H2AJ, H2AX, H3-3B, HAAO, HACD3, HACL2, HAPLN3, HCFC1R1, HDHD2, HEBP1, HEG1, HES1, HEXA, HEXD, HEXIM1, HIF3A, HIGD2A, HINT1, HINT2, HIPK3, HIVEP1, HIVEP3, HLA-DMA, HLA-E, HM13, HMCN1, HMGB1, HMGCL, HMGN3, HMOX2, HNMT, HNRNPA1, HNRNPH2, HNRNPH3, HNRNPK, HOXA7, HOXB3, HOXB7, HOXC8, HOXC9, HOXD8, HPF1, HPGD, HRAS, HSBP1, HSD17B12, HSD17B14, HSF1, HSP90AA1, HSP90B1, HSPA1B, HSPA5, HSPB1, HSPB2, HSPB8, HTATIP2, HTRA1, HTRA2, HUWE1, HYAL2, HYI, ICAM1, ID2, ID3, ID4, IDH1, IDH3A, IDO1, IER2, IER5, IFFO1, IFI27, IFIT1, IFNAR1, IFNAR2, IFNGR1, IFRD1, IFRD2, IFT38, IFT57, IFTAP, IGBP1, IGFBP3, IGFBP4, IGFBP5, IGFBP6, IGFBP7, IKBIP, IL11RA, IL15, IL18BP, IL1R1, IL27RA, IL3RA, IL4I1, IL4R, IL6ST, IMP3, IMPACT, INAFM1, INHBA, INO80, INTS12, IQSEC1, IRAK3, IRF1, IRF3, IRS2, ISCA2, ISCU, ISG15, ISLR, ISOC1, ISOC2, ITFG1, ITGA1, ITGA8, ITGAV, ITGB1, ITGB8, ITIH5, ITM2A, ITM2B, ITPR2, IWS1, JAG1, JAK2, JAM3, JMJD8, JOSD2, JUN, JUNB, JUND, KCMF1, KCNE4, KCTD10, KCTD12, KCTD9, KDM2A, KHSRP, KIAA0930, KIF2A, KIFAP3, KITLG, KLF13, KLF2, KLF4, KLF9, KLHL29, KNOP1, KPNA6, KRT18, KRT8, KRTCAP2, KTN1, LAMC1, LAMP2, LAMTOR2, LAP3, LARP4, LARP7, LARS1, LAYN, LDAF1, LDHB, LDLR, LDLRAD4, LEPROT, LEPROTL1, LETMD1, LGALS2, LGALS3, LGALS3BP, LGALS9, LGI2, LIFR, LIMS1, LIN7A, LMCD1, LMNA, LMO7, LPIN1, LPP, LRP6, LRRFIP2, LRRK1, LRRN3, LSAMP, LSM1, LSM10, LSM2, LSM3, LSM4, LTA4H, LTAP1, LTBP1, LTBP2, LTBP4, LUM, LUZP1, LXN, LY96, LYPLA2, LYRM2, LYRM9, M6PR, MACF1, MACROH2A1, MACROH2A2, MAF, MAFF, MAFG, MALT1, MAN1B1, MAOB, MAP1A, MAP1LC3A, MAP2K2, MAP3K11, MAP3K5, MBD2, MBNL2, MBOAT2, MCL1, MCOLN1, MCRIP1, MDFIC, MDH1, MDH2, MECP2, MESD, METAP2, MFAP4, MFGE8, MFSD1, MGAT4B, MGMT, MGP, MGST3, MICOS10, MICOS13, MICU1, MIEN1, MILR1, MIS18BP1, MLEC, MLF1, MLF2, MLLT1, MLST8, MLX, MLXIP, MMD, MMP19, MMP2, MMP23B, MNDA, MOB2, MORF4L2, MOXD1, MPC1, MPC2, MPDU1, MPV17, MPZL1, MR1, MRC2, MRM2, MSL3, MT1M, MT1X, MTCH2, MTHFD2, MTIF3, MTLN, MTPN, MTRES1, MTRFR, MUL1, MXD4, MXRA7, MYADM, MYC, MYCBP2, MYL12A, MYL12B, MYL6, MYL6B, MYL9, MYO1E, MYO6, N4BP1, N4BP2L2, NAA10, NABP2, NACA, NAGLU, NAMPT, NANS, NAP1L1, NARF, NARS1, NAT14, NBDY, NBL1, NBN, NBPF14, NCK1, NCKAP1, NCOA4, NCOR2, NCS1, NDFIP1, NDRG2, NDUFA10, NDUFA11, NDUFA12, NDUFA13, NDUFA3, NDUFA6, NDUFA8, NDUFAF3, NDUFAF4, NDUFB1, NDUFB10, NDUFB11, NDUFB3, NDUFB4, NDUFB5, NDUFB7, NDUFB8, NDUFC1, NDUFC2, NDUFS3, NDUFS6, NDUFS7, NDUFS8, NDUFV2, NECAP2, NECTIN2, NEK6, NEK9, NELFE, NEO1, NFE2L3, NFKBIA, NFKBIZ, NHP2, NICOL1, NIN, NIPSNAP2, NISCH, NKAP, NKX2-3, NLGN2, NLGN4X, NME1, NME4, NOA1, NOL7, NOP10, NOVA1, NPB, NPC2, NPDC1, NPM1, NPRL3, NR4A1, NRBP1, NREP, NSL1, NSMCE1, NT5C3B, NT5DC1, NT5DC2, NTHL1, NTPCR, NUBP2, NUCB1, NUCLEOLIN, NUDCD3, NUDT16L1, NUDT3, NUDT5, NUP37, NUP42, NUP62, NUPR1, NUTF2, NXN, OAF, OBI1, ODF2L, OGA, OGFOD3, OLFM1, OPTN, ORAI1, ORMDL2, OSBPL1A, OSBPL8, OSMR, OSTC, OSTF1, OSTM1, OTULIN, OTULINL, P4HA2, PA2G4, PAICS, PAK2, PANK2, PAPLN, PAPSS1, PAPSS2, PARK7, PARM1, PARP14, PAWR, PAXX, PBDC1, PCBD1, PCBP4, PCGF3, PCNX1, PCNX4, PCOLCE, PDCD5, PDE1B, PDE4DIP, PDE8A, PDHB, PDK4, PDLIM1, PDLIM2, PDLIM3, PDLIM4, PDLIM5, PDPN, PDRG1, PEAK1, PEBP1, PEF1, PELP1, PEPD, PERP, PFDN5, PFN1, PGK1, PGLS, PGM1, PGP, PGRMC1, PHAX, PHB2, PHC2, PHF20, PHKB, PHLDA3, PHPT1, PIAS2, PIGX, PIH1D1, PIK3IP1, PKDCC, PKIG, PKM, PKN1, PLAAT3, PLAAT4, PLAC9, PLAGL1, PLEC, PLEKHA1, PLEKHJ1, PLEKHM2, PLEKHO1, PLK2, PLK3, PLOD3, PLPP1, PLS3, PLXDC1, PMEPA1, PMM1, PNKD, PNKP, PNRC1, POGLUT1, POLE4, POLR1D, POLR2E, POLR2H, POLR2J, POLR2L, POLR3GL, POLR3H, PON2, POP4, POP5, POU2AF3, PPA1, PPIA, PPIB, PPIC, PPID, PPP1CC, PPP1R12A, PPP1R12B, PPP1R14A, PPP1R14B, PPP1R15A, PPP1R18, PPP1R35, PPP1R7, PPP2R3C, PPP4C, PPP6R2, PRAF2, PRCC, PRDX1, PRDX2, PRDX5, PRELID1, PRELP, PRKAG1, PRKAR2A, PRKAR2B, PRKCI, PRKDC, PRMT1, PRNP, PROCR, PROS1, PRR4, PRRX1, PRXL2A, PSAP, PSD3, PSMA2, PSMA3, PSMA4, PSMA5, PSMA7, PSMB1, PSMB2, PSMB4, PSMB5, PSMB6, PSMB8, PSMB9, PSMC1, PSMC4, PSMC5, PSMD4, PSMD7, PSME1, PSME2, PSMG1, PTCH1, PTGES2, PTMA, PTPN13, PTPRA, PTRHD1, PTTG1IP, PWWP2A, PXMP2, PYCARD, QKI, QTRT1, RAB10, RAB11FIP2, RAB12, RAB13, RAB27A, RAB2A, RAB31, RAB34, RAB5C, RAB5IF, RAB9A, RABAC1, RABL6, RACK1, RAD50, RAI14, RAI2, RALA, RAMP2, RAMP3, RAN, RANBP3, RAP2B, RARRES1, RARRES2, RASD1, RASL11B, RASSF8, RBFA, RBM17, RBMS1, RBP5, RBX1, RCC1L, RDX, RELB, REPIN1, RFTN1, RGMA, RGS16, RGS2, RGS3, RHOA, RHOB, RHOC, RHOG, RIC3, RICTOR, RIGI, RIOK3, RNASEH2B, RNASEH2C, RNASEK, RNF114, RNF115, RNF145, RNF150, RNF181, RNF207, RNF214, RNF7, RNH1, RNPEP, ROBO1, ROR1, RPE, RRAGA, RRAS, RRBP1, RSPO2, RSPO3, RTF2, RTL8A, RTN2, RTN3, RTN4, RXYLT1, RYK, S100A11, S100A13, S100A16, S100A6, SAFB, SAMD1, SAMD11, SAR1B, SARAF, SAT2, SCAND1, SCARA3, SCARF2, SCFD1, SCG5, SCMH1, SDC3, SDCBP, SDF2L1, SDHC, SEC11A, SEC61B, SEC62, SEC63, SEL1L, SELENOH, SELENOK, SELENOM, SELENON, SELENOS, SELENOT, SEMA3D, SEPTIN11, SEPTIN4, SERBP1, SERF2, SERPINB6, SERPINB9, SERPINE2, SERPINF1, SERTAD1, SESN3, SETD5, SETD7, SF3A3, SF3B5, SFT2D1, SFT2D2, SH3BGRL, SH3BGRL3, SH3YL1, SHISA4, SIAH1, SIL1, SIRAL1, SKA2, SKAP2, SLAMF8, SLC12A4, SLC12A8, SLC16A4, SLC25A1, SLC25A11, SLC25A5, SLC25A6, SLC27A3, SLC27A6, SLC38A10, SLC38A2, SLC39A3, SLC39A6, SLC39A7, SLC50A1, SLC8B1, SLCO2B1, SLIRP, SLIT2, SMAD5, SMAD9, SMAP1, SMAP2, SMARCA5, SMARCD3, SMC4, SMDT1, SMIM10, SMIM10L1, SMIM12, SMIM20, SMIM3, SMIM7, SMU1, SNAPIN, SNRPA1, SNRPB, SNRPF, SNRPN, SNUPN, SNX10, SNX33, SNX6, SOCS1, SOCS3, SOD2, SPARCL1, SPCS3, SPIB, SPTBN1, SRD5A1, SREBF2, SREK1IP1, SRGAP1, SRPX, SRSF11, SRSF3, SRSF5, SRSF7, SRSF8, SSBP4, SSPN, SSR3, SSR4, ST3GAL4, ST7L, ST8SIA1, STAP2, STAT2, STAT3, STAU1, STK16, STK25, STMN2, STMP1, STON1, STX10, STX2, STXBP6, SUCLG1, SULF1, SULF2, SUPT16H, SUPT4H1, SURF1, SYF2, SYNDIG1, SYNE1, SYNE2, SYNGR2, SYNPO2, SYNRG, TAC3, TACC1, TAF7, TAGLN, TAGLN2, TASOR, TATDN1, TAX1BP1, TAX1BP3, TBC1D10A, TBC1D22A, TBCB, TBL1XR1, TCAF1, TCEAL3, TCEAL4, TCEAL8, TCF4, TCTN1, TCTN3, TDG, TDO2, TDRP, TENT5A, TGFB1I1, TGFBI, TGM2, TGOLN2, THAP7, THBS1, THG1L, THY1, TIA1, TIMCC, TIMM13, TIMM17A, TIMM8B, TIMMDC1, TIMP1, TKT, TLN1, TM2D2, TM9SF2, TMBIM4, TMCO1, TMED10, TMED3, TMED9, TMEM101, TMEM11, TMEM119, TMEM123, TMEM126B, TMEM132A, TMEM134, TMEM140, TMEM141, TMEM147, TMEM14C, TMEM150A, TMEM163, TMEM167A, TMEM176A, TMEM176B, TMEM205, TMEM208, TMEM219, TMEM222, TMEM230, TMEM237, TMEM245, TMEM256, TMEM33, TMEM37, TMEM39B, TMEM50A, TMEM59, TMEM98, TMOD3, TMSB10, TMSB4X, TMT1A, TMTC3, TNFAIP2, TNFRSF1B, TNFSF10, TNFSF11, TNFSF13B, TNFSF14, TNPO1, TNPO3, TNRC6B, TNS3, TOM1L1, TOMM20, TOMM22, TOMM7, TP53I3, TP53INP1, TPD52L1, TPM1, TPM2, TPP1, TPPP3, TPRA1, TPST1, TPT1, TRADD, TRAF3, TRAFD1, TRAM1, TRAPPC1, TRAPPC2L, TRIAP1, TRIM16, TRIM2, TRIM24, TRIM27, TRIM47, TRIM56, TRIO, TRIOBP, TRIP12, TRIR, TRMU, TRPA1, TRPM7, TRPT1, TSC22D1, TSFM, TSHZ1, TSLIG2, TSPAN11, TSPAN3, TSPAN31, TSPAN4, TSPAN6, TSPAN8, TSR3, TST, TTF1, TUBA1C, TUBB, TUFM, TULP4, TUSC3, TWF2, TXN, TXN2, TXNDC12, TXNDC17, TXNDC9, TXNL4A, TYMP, UBA52, UBAC2, UBC, UBD, UBE2F, UBE2H, UBE2L6, UBE2M, UBE2Q2, UBE2S, UBE2V2, UBE2Z, UBXN1, UFC1, UGCG, UNC45A, UNC50, UPF1, UPF3A, UQCC2, UQCC3, UQCC4, UQCC5, UQCR10, UQCR11, UQCRQ, URI1, USP12, USP46, USP7, USP9X, UTP18, UXT, VAMP2, VAMP3, VAPA, VASH2, VAT1L, VCAM1, VCF2, VDAC1, VEGFB, VIM, VKORC1, VMP1, VPS13A, VPS13C, VPS16, VPS25, VPS35, VPS51, VSIR, VTI1B, VWA1, WARS1, WASHC3, WASHC4, WASL, WBP1L, WFDC1, WIPF1, WNT2B, WSB1, WWC2, XBP1, XPC, XRCC6, XYLT2, YARS2, YBEY, YBX1, YDJC, YIF1A, YIPF4, YPEL2, YPEL5, YWHAB, YWHAG, ZBED3, ZBTB16, ZBTB44, ZCCHC17, ZCRB1, ZDHHC3, ZFAND5, ZFAND6, ZFP36, ZFP36L1, ZFP36L2, ZFTRAF1, ZKSCAN1, ZMAT3, ZMYM4, ZNF106, ZNF33B, ZNF358, ZNF511, ZNF581, ZNF652, ZNF655, ZNF706, ZNHIT1, ZNRD2, ZRANB2, ZSWIM7
